Paper: PMC11390937
Source: Rummagene, which extracts columns of genes from supplementary tables. Genes are given as human symbols even where the study used another organism, and not in the table's order.

Column: 42003_2024_6801_MOESM4_ESM.xlsx-Fig_6-NSCLC-target
Genes (739): ABCB1, ABCC1, ABCC2, ABCC3, ABCG2, ACTA2, ADAM12, ADAM9, ADAMTS1, ADORA2A, ADORA2B, AHRR, AIMP2, AKR1B10, AKR1C1, AKT1, AKT2, AKT3, ALB, ALDH1A1, ALDH1L1, ALDOA, ALK, ALOX5, ANGPT1, ANGPT2, ANPEP, ANXA5, AOC3, APAF1, APC, APEX1, API5, ARAF, AREG, ARG1, ARHGAP5, ASCL1, ATM, ATP5ME, ATR, AURKA, AURKB, AWAT2, AXL, B2M, BAD, BAG1, BAK1, BAP1, BARD1, BAX, BCL2, BCL2L1, BCL2L11, BCL6, BDNF, BECN1, BIRC2, BIRC3, BIRC5, BIRC7, BLACAT1, BMI1, BMP2, BPIFA1, BRAF, BRCA1, BRCA2, BRDT, BRS3, BSG, BTG1, BTG2, C14orf132, CA9, CACNA2D2, CADM1, CASP1, CASP3, CASP7, CASP8, CASP9, CAV1, CBR1, CBS, CCKBR, CCL2, CCL20, CCL5, CCN1, CCNA1, CCNA2, CCNB1, CCND1, CCND2, CCND3, CCNE1, CCNE2, CCR6, CCR7, CD22, CD24, CD274, CD276, CD40, CD44, CD63, CD80, CD9, CDA, CDC25A, CDC25B, CDC25C, CDC42, CDCP1, CDH1, CDH13, CDH2, CDK1, CDK12, CDK2, CDK4, CDK5, CDK6, CDK7, CDK9, CDKN1A, CDKN1B, CDKN2A, CDKN2B, CDKN2C, CEACAM3, CEACAM5, CEACAM6, CEACAM7, CFLAR, CHCHD2, CHD8, CHEK1, CHEK2, CHGA, CHRNA3, CHRNA5, CHRNB4, CHUK, CIMIP1, CIP2A, CLDN7, CLU, COL18A1, COL4A2, COL4A3, COTL1, CREB1, CRIPTO, CRP, CSF2, CSF3, CT83, CTAG1B, CTLA4, CTNNB1, CTNND1, CTSB, CTSL, CUL1, CUL5, CXCL12, CXCL8, CXCR2, CXCR4, CXCR5, CYCS, CYP1A1, CYP1B1, CYP2A13, CYP2A6, CYP2D6, CYP2E1, CYP3A4, DAPK1, DCK, DCTN4, DDB2, DDIT3, DDR2, DDX5, DHDH, DHFR, DIABLO, DKK1, DLEC1, DLGAP2, DLK1, DMBT1, DMTF1, DNMT1, DNMT3A, DNMT3B, DPYD, DPYSL5, DRD2, DROSHA, DUSP1, E2F1, E2F2, E2F3, ECT2, EFNB3, EGF, EGFR, EGLN2, EGLN3, EGR1, EIF2AK2, EIF3A, EIF4E, ELAVL1, ELAVL4, EML4, ENO1, ENO2, EP300, EPAS1, EPB41L1, EPB41L3, EPCAM, EPHA2, EPHA5, EPHA7, EPHX1, ERBB2, ERBB3, ERBB4, ERCC1, ERCC2, ERCC4, ERCC5, ERCC6, ERI1, ESR1, ESR2, ETV4, EXO1, EZH2, F2RL3, FABP4, FAS, FASLG, FASN, FBXO5, FBXW7, FGA, FGF2, FGF9, FGFR1, FGFR2, FGFR3, FHIT, FLT1, FLT3, FLT4, FN1, FOLH1, FOLR1, FOS, FOSL1, FOSL2, FOXA1, FOXK2, FOXM1, FOXO1, FOXO3, FOXP3, FSCN1, FSTL1, GADD45A, GADD45B, GADD45G, GATA2, GDF15, GGPS1, GJA1, GJB5, GLI1, GNAS, GPRC5A, GPSM2, GRB2, GRP, GRPR, GSK3B, GSN, GSTM1, GSTP1, GSTT1, H1-0, H2AC18, HAS1, HAVCR2, HDAC1, HDAC9, HDGF, HGF, HIF1A, HJURP, HK2, HLA-A, HLA-G, HMGA2, HMGB1, HMOX1, HNRNPA2B1, HOPX, HOXB9, HPGD, HRAS, HSD17B1, HSF1, HSP90AA1, HSP90B1, HSPA2, HSPA4, HSPA5, HSPA8, HSPB1, ICOSLG, ID1, IDH1, IDH2, IDO1, IFI27, IFNAR1, IGF1, IGF1R, IGF2, IGFBP3, IKBKB, IL10, IL17A, IL1A, IL1B, IL2, IL24, IL25, IL2RA, IL3, IL4, IL4R, IL6, IL6R, IL7, ILK, ILRUN, ING1, IQANK1, IREB2, IRF1, IRS1, IRS2, ITGA11, ITGA2, ITGA2B, ITGA3, ITGA5, ITGA6, ITGAV, ITGB1, JAK1, JAK2, JAK3, JUN, JUP, KDM1A, KDM3A, KDM4C, KDR, KEAP1, KIF5B, KIT, KLF6, KLHDC9, KRAS, KRT18, KRT19, KRT7, KRT8, LAMA4, LAMB3, LAMC1, LAMC2, LDLR, LEP, LGALS1, LGALS3, LOX, LRP1B, LTF, LY6K, MAGEA1, MAGEA3, MAGEA4, MAP2K1, MAP2K2, MAP2K4, MAP3K2, MAP3K8, MAPK1, MAPK14, MAPK3, MAPK8, MAX, MCL1, MCM3, MDM2, MED12, MET, METTL3, MGMT, MIF, MKI67, MLH1, MME, MMP1, MMP10, MMP12, MMP13, MMP14, MMP2, MMP3, MMP7, MMP9, MPO, MSH3, MSLN, MTA1, MTA3, MTDH, MTHFD1, MTHFD2, MTHFR, MTOR, MTR, MTRR, MUC1, MUC16, MUC4, MUC5AC, MVP, MXRA5, MYB, MYC, MYCL, MYCN, MYEF2, MYO18B, NAPSA, NAT1, NAT2, NBN, NCAM1, NCOR1, NECTIN4, NFE2L2, NFIA, NFKB1, NFKBIA, NKX2-1, NLK, NMB, NMBR, NME1, NNT, NOS2, NOTCH1, NOTCH2, NOTCH3, NOVA1, NPRL2, NQO1, NRAS, NRG1, NRP1, NSD3, NTRK1, NTRK2, NTRK3, NUAK1, OGG1, OPRM1, PARP1, PCDHA7, PCLAF, PCNA, PDCD1, PDCD4, PDE10A, PDGFB, PDGFRA, PDGFRB, PDPK1, PEBP1, PGBD3, PGF, PGR, PIK3CA, PIK3CB, PIK3CG, PIK3R1, PIK3R2, PIK3R3, PIM1, PIN1, PLAG1, PLAU, PLAUR, PLCG1, PLK1, PLPP3, POLK, POSTN, POU5F1, PPARG, PPARGC1A, PPM1D, PPP2R1A, PPP2R1B, PPP2R2A, PRDM14, PRDX1, PREP, PRKAA1, PRKCA, PRKCB, PRKCI, PRKN, PROM1, PTEN, PTGER4, PTGES, PTGS2, PTHLH, PTK2, PTK2B, PTPN11, PTPN13, PTPRC, PTPRT, PUM2, PXN, RAC1, RACK1, RAD51, RAF1, RALBP1, RANBP9, RARA, RARB, RARS1, RASSF1, RASSF5, RB1, RBM38, RBM5, RBM6, RCVRN, RECK, RELA, RET, RHOA, RHOB, RIOX1, RIOX2, RNF111, RNF7, ROBO1, ROCK1, ROMO1, ROS1, RPS6KB1, RPSA, RRM1, RRM2, RUNX3, RXRA, RXRB, RXRG, S100A2, S100A4, S1PR1, SAA1, SAT1, SATB2, SCAND3, SCGB1A1, SCUBE3, SEMA3B, SEMA3F, SERPINA3, SERPINB3, SERPINB5, SETD2, SEZ6L2, SFTPD, SHC1, SHMT1, SIAE, SIRT1, SIRT3, SIX1, SKP2, SLC19A1, SLC28A1, SLC29A1, SLC2A1, SLC31A1, SLC35A1, SLC67A1, SLFN11, SLMAP, SMAD2, SMAD3, SMAD4, SMARCA4, SNAI1, SNAI2, SOCS3, SOD2, SOS1, SOX2, SOX30, SP1, SP5, SPAAR, SPARC, SPP1, SRC, SRPK1, SSTR2, STAT1, STAT3, STK11, STK4, STMN1, STRAP, SYP, TAP1, TATDN1, TCF7, TCIM, TERF1, TERT, TFAP2A, TFPI2, TGFA, TGFB1, TGFBR1, TGFBR2, THBS1, THY1, TIMELESS, TIMP1, TIMP2, TIMP3, TINCR, TIPARP, TK1, TKT, TLR4, TLR7, TLR9, TMPRSS4, TNF, TNFRSF10A, TNFRSF10B, TNFRSF10D, TNFRSF12A, TNFRSF1A, TNFSF10, TOP1, TOP2A, TOP2B, TP53, TP53BP2, TP53I3, TP63, TP73, TRAF1, TRAF2, TRAF3, TRAF4, TRAF6, TRIM24, TRIP13, TTK, TUBA4B, TUBB, TUBB3, TUG1, TUSC1, TUSC2, TWIST1, TXN, TYMP, TYMS, U2AF1, UBA7, UBE2K, UCHL1, UGT1A1, USF2, USP14, USP22, USP8, VDAC1, VEGFA, VEGFC, VEGFD, VHL, VIM, VTCN1, WIF1, WNT5A, WT1, XIAP, XPA, XRCC1, XRCC3, XRCC5, XRCC6, YAP1, YBX1, YWHAE, YY1, ZEB1, ZMYND10, ZNF461, ZNF793

Column: 42003_2024_6801_MOESM4_ESM.xlsx-Fig_6-Fig_6A_FZA-target
Genes (56): ABCB1, ADORA2A, ADORA2B, ADRB1, ADRB2, AKT1, AURKA, AURKB, BCL2, BIRC2, CETP, CYP2D6, DRD2, EGFR, ERBB4, FUCA1, GAA, GBA1, GBA3, GPBAR1, IDO1, IGF1R, JAK1, JAK2, JAK3, KDR, KIT, LPAR2, MGAM, MMP2, MMP9, MTOR, NQO1, NR1H4, OPRM1, PARP1, PIK3CA, PIK3CB, PIK3CG, PIM1, PIM2, PIM3, PTGES, RET, S1PR1, S1PR2, S1PR3, S1PR4, S1PR5, SGPL1, SI, SLC8A1, SPHK1, SPHK2, SRC, VHL

Column: 42003_2024_6801_MOESM4_ESM.xlsx-Fig_6-Unnamed_4
Genes (61): ABCB1, ADORA2A, ADORA2B, ADRA1A, ADRA1B, ADRA1D, ADRA2A, ADRA2B, ADRA2C, ADRB1, AKT1, AURKA, AURKB, BCL2, BIRC2, CYP2D6, DRD1, DRD2, DRD3, DRD4, DRD5, EGFR, ERBB4, HRH2, HTR1A, HTR1B, HTR1D, HTR2A, HTR2B, HTR2C, HTR5A, HTR6, HTR7, IDO1, IGF1R, JAK1, JAK2, JAK3, KCNH2, KDR, KIT, MMP2, MMP9, MTOR, NQO1, OPRM1, PARP1, PIK3CA, PIK3CB, PIK3CG, PIM1, PTGES, PTPRCAP, RET, S1PR1, SLC6A3, SLC6A4, SRC, TH, TSPO, VHL

Column: 42003_2024_6801_MOESM4_ESM.xlsx-Fig_6-Unnamed_5
Genes (25): AR, BRD4, CA1, CA2, CREBBP, CYP19A1, DRD2, DRD4, DUOXA1, FKBP1A, HMGCR, HSD17B2, ICMT, IDO1, JAK1, JAK2, JAK3, KCNA5, LIPE, P2RX7, PDE10A, POLB, PTGES, TAAR1, TYK2

Column: 42003_2024_6801_MOESM4_ESM.xlsx-Fig_6-Unnamed_11
Genes (20): AGL, EBP, FUCA1, FUCA2, GAA, GANAB, GANC, GBA1, GBA2, GLA, GLB1, MAN2B1, MANBA, MGAM, PABPC1, PYGL, SI, SIGMAR1, SLC18A3, UGCG

Column: 42003_2024_6801_MOESM4_ESM.xlsx-Fig_6-Unnamed_13
Genes (51): ABCB1, ADORA2A, ADORA2B, AGL, AKT1, AURKA, AURKB, BACE1, BCL2, BIRC2, CHRM1, CHRM2, CHRNA4, CYP2D6, DRD1, DRD2, EGFR, ERBB4, FUCA1, GAA, GBA1, GBA2, IDO1, IGF1R, JAK1, JAK2, JAK3, KDR, KIT, MAN2A1, MMP2, MMP9, MTOR, NOS1, NOS3, NQO1, OPRM1, PABPC1, PARP1, PIK3CA, PIK3CB, PIK3CG, PIM1, PNP, PTGES, RET, S1PR1, SIGMAR1, SRC, UGCG, VHL

Column: 42003_2024_6801_MOESM4_ESM.xlsx-Fig_6-Unnamed_19
Genes (9): AGL, BACE1, CHRM1, CHRM2, CHRM3, GBA1, KCNJ1, PABPC1, PNP

Column: 42003_2024_6801_MOESM4_ESM.xlsx-Fig_6-Unnamed_20
Genes (9): AGL, GAA, GBA1, GBA2, MGAM, MTAP, NPC1L1, SI, UGCG

Column: 42003_2024_6801_MOESM4_ESM.xlsx-Fig_6-Unnamed_21
Genes (48): ABCB1, ADORA2A, ADORA2B, AGL, AKT1, AURKA, AURKB, BACE1, BCL2, BIRC2, CHRM1, CHRM2, CYP2D6, DRD2, EGFR, ERBB4, GAA, GBA1, GBA2, HTR4, IDO1, IGF1R, JAK1, JAK2, JAK3, KDR, KIT, MGAM, MMP2, MMP9, MTAP, MTOR, NQO1, OPRM1, PABPC1, PARP1, PIK3CA, PIK3CB, PIK3CG, PIM1, PNP, PTGES, RET, S1PR1, SI, SRC, UGCG, VHL

Column: 42003_2024_6801_MOESM4_ESM.xlsx-Fig_6-Unnamed_24
Genes (18): AGL, EGFR, FUCA1, FUCA2, GAA, GANAB, GANC, GBA1, GBA2, GLA, GLB1, MAN2B1, MGAM, PDE10A, PDE11A, PDE5A, SI, UGCG

Column: 42003_2024_6801_MOESM4_ESM.xlsx-Fig_6-Unnamed_25
Genes (19): AGL, CHRM1, EGFR, FUCA1, FUCA2, GAA, GANAB, GANC, GBA1, GBA2, GLA, GLB1, MAN2B1, MGAM, MTAP, PNP, SI, UGCG, YARS1

Column: 42003_2024_6801_MOESM4_ESM.xlsx-Fig_6-Unnamed_26
Genes (10): AGL, CHRM1, GAA, GBA1, GBA2, GLB1, MGAM, MTAP, SI, UGCG

Column: 42003_2024_6801_MOESM4_ESM.xlsx-Fig_6-Unnamed_27
Genes (9): AGL, CHRM1, GAA, GBA1, GBA2, MGAM, MTAP, SI, UGCG

Column: 42003_2024_6801_MOESM4_ESM.xlsx-Fig_6-Unnamed_28; 42003_2024_6801_MOESM4_ESM.xlsx-Fig_6-Unnamed_29
Genes (17): AGL, CHRM1, FUCA1, FUCA2, GAA, GANAB, GANC, GBA1, GBA2, GLA, GLB1, HDAC6, MAN2B1, MANBA, MGAM, SI, UGCG

Column: 42003_2024_6801_MOESM4_ESM.xlsx-Fig_6-Unnamed_30
Genes (19): AGL, CHRM1, EGFR, FUCA1, FUCA2, GAA, GANAB, GANC, GBA1, GBA2, GLA, GLB1, MAN2A1, MGAM, PDE10A, PDE11A, PDE5A, SI, UGCG

Column: 42003_2024_6801_MOESM4_ESM.xlsx-Fig_6-Unnamed_31
Genes (11): AGL, CHRM1, GAA, GBA1, GBA2, GLB1, MGAM, OGA, PNP, SI, UGCG

Column: 42003_2024_6801_MOESM4_ESM.xlsx-Fig_6-Unnamed_32; 42003_2024_6801_MOESM4_ESM.xlsx-Fig_6-Unnamed_49
Genes (8): AGL, CHRM1, GAA, GBA1, GBA2, MGAM, SI, UGCG

Column: 42003_2024_6801_MOESM4_ESM.xlsx-Fig_6-Unnamed_33
Genes (14): BACE1, CCR1, CHRM1, CHRM3, CHRM4, CHRM5, EGFR, GBA1, GBA2, HTR4, KCNJ1, MMP8, MTAP, PIK3CA

Column: 42003_2024_6801_MOESM4_ESM.xlsx-Fig_6-Unnamed_34
Genes (23): AGL, BACE1, CCR1, CHRM1, CHRM2, CHRM3, CTSD, EGFR, GAA, GBA1, GBA2, KCNJ1, MAN1B1, MAN2A1, MGAM, PDE10A, PDE11A, PDE5A, PIK3CA, PNP, SI, SLC22A2, UGCG

Column: 42003_2024_6801_MOESM4_ESM.xlsx-Fig_6-Unnamed_35
Genes (10): AGL, CHRM1, GAA, GBA1, GBA2, GLB1, MGAM, OGA, SI, UGCG

Column: 42003_2024_6801_MOESM4_ESM.xlsx-Fig_6-Unnamed_36
Genes (17): ABCB1, BCHE, CHRM1, CHRM2, CHRM3, CHRM4, CHRNA7, GBA1, GBA2, KCNH2, MGAM, SI, SIGMAR1, SLC6A2, SLC6A3, SLC6A4, UGCG

Column: 42003_2024_6801_MOESM4_ESM.xlsx-Fig_6-Unnamed_37
Genes (12): GAA, HDAC6, KCNH2, KCNJ1, MAN1B1, MAN2A1, NQO1, PIK3CA, SIGMAR1, SLC6A2, SLC6A3, SLC6A4

Column: 42003_2024_6801_MOESM4_ESM.xlsx-Fig_6-Unnamed_38
Genes (14): BCHE, CA2, CHRM3, CHRNA7, GBA1, GBA2, KCNH2, KCNJ1, PIM3, SIGMAR1, SLC6A2, SLC6A3, SLC6A4, UGCG

Column: 42003_2024_6801_MOESM4_ESM.xlsx-Fig_6-Unnamed_40
Genes (11): BCHE, CHRM3, CHRNA7, GBA1, GBA2, KCNH2, MMP2, SIGMAR1, SLC6A2, SLC6A3, UGCG

Column: 42003_2024_6801_MOESM4_ESM.xlsx-Fig_6-Unnamed_41
Genes (28): ABL1, BACE2, BCHE, CHRM1, CHRM2, CHRM3, CHRNA7, CSK, HTR3A, KCNH2, KCNJ1, KIT, LCK, MTOR, PDE1C, PDE4B, PDE8B, PDE9A, PIK3CA, PIK3CB, PIK3CD, PIK3CG, SIGMAR1, SLC6A2, SLC6A3, SLC6A4, SRC, YES1

Column: 42003_2024_6801_MOESM4_ESM.xlsx-Fig_6-Unnamed_42
Genes (13): AMD1, BCHE, CHRM3, CHRNA7, GBA1, GBA2, KCNH2, MMP2, SIGMAR1, SLC6A2, SLC6A3, SLC6A4, UGCG

Column: 42003_2024_6801_MOESM4_ESM.xlsx-Fig_6-Unnamed_43
Genes (11): BCHE, CHRM3, CHRNA7, GBA1, GBA2, KCNH2, MMP2, SIGMAR1, SLC6A3, SLC6A4, UGCG

Column: 42003_2024_6801_MOESM4_ESM.xlsx-Fig_6-Unnamed_44
Genes (25): ABL1, BACE2, BCHE, CHRM1, CHRM2, CHRM3, CHRNA7, CSK, DDOST, HTR3A, KCNH2, KCNJ1, KIT, LCK, MTOR, PIK3CA, PIK3CB, PIK3CD, PIK3CG, SIGMAR1, SLC6A2, SLC6A3, SLC6A4, SRC, YES1

Column: 42003_2024_6801_MOESM4_ESM.xlsx-Fig_6-Unnamed_45
Genes (25): ADCY1, ADORA3, BACE2, BCHE, CA2, CHRM1, CHRM2, CHRM3, CHRNA7, CSNK1D, DDOST, GBA1, HTR2A, KCNH2, KCNJ1, LCK, MAP4K4, MTOR, PIK3CA, PIM3, SIGMAR1, SLC6A2, SLC6A3, SLC6A4, TYRO3

Column: 42003_2024_6801_MOESM4_ESM.xlsx-Fig_6-Unnamed_46
Genes (20): ADCY1, ADRB3, AKT1, BACE1, BACE2, CCR1, DRD2, IMPDH2, KCNJ1, MCHR1, MMP8, MTOR, PDE10A, PDE11A, PDE8B, PIK3CA, PIK3CD, PRKDC, REN, TRPV3

Column: 42003_2024_6801_MOESM4_ESM.xlsx-Fig_6-Unnamed_47
Genes (47): ABCB1, ADCY1, ADORA3, AKT1, AURKA, AURKB, BCHE, BCL2, BIRC2, CHRM1, CHRM2, CHRM3, CHRNA7, CYP2D6, DDOST, EGFR, ERBB4, GBA1, HTR2A, IGF1R, JAK2, JAK3, KCNH2, KCNJ1, KDR, KIT, LRRK2, MMP2, MMP9, MTOR, NQO1, P2RX7, PARP1, PDE10A, PDE11A, PDE4B, PIK3CA, PIK3CB, PIK3CG, PTGES, RET, SIGMAR1, SLC6A2, SLC6A3, SLC6A4, SRC, VHL

Column: 42003_2024_6801_MOESM4_ESM.xlsx-Fig_6-Unnamed_48
Genes (24): ADCY1, ADORA3, BACE2, BCHE, CHRM1, CHRM2, CHRM3, CHRNA7, CSNK1D, DDOST, GBA1, HTR2A, KCNH2, KCNJ1, LCK, MAP4K4, MTOR, PIK3CA, PIM3, SIGMAR1, SLC6A2, SLC6A3, SLC6A4, TYRO3

Column: 42003_2024_6801_MOESM4_ESM.xlsx-Fig_6-Unnamed_50
Genes (15): ADCY1, AMD1, BCHE, CHRM1, CHRM3, CHRNA7, GBA1, HTR2A, KCNH2, KCNJ1, MMP2, SIGMAR1, SLC6A2, SLC6A3, SLC6A4

Column: 42003_2024_6801_MOESM4_ESM.xlsx-Fig_6-Unnamed_51
Genes (22): ADORA3, AMD1, BCHE, CHRM1, CHRM3, CHRNA7, DRD2, GBA1, GBA2, HTR2A, KCNH2, KCNJ1, MMP2, NQO1, PDE10A, SIGMAR1, SIRT2, SLC5A1, SLC6A2, SLC6A3, SLC6A4, UGCG

Column: 42003_2024_6801_MOESM4_ESM.xlsx-Fig_6-Unnamed_52
Genes (17): ADORA3, BCHE, CHRM1, CHRM2, CHRM3, CHRM4, CHRNA7, GBA1, GBA2, HTR3A, KCNH2, SIGMAR1, SLC18A2, SLC6A2, SLC6A3, SLC6A4, UGCG

Column: 42003_2024_6801_MOESM4_ESM.xlsx-Fig_6-Unnamed_53
Genes (16): ADORA3, AMD1, BCHE, CHRM3, CHRNA7, GBA1, GBA2, KCNH2, MMP2, NQO1, SIGMAR1, SLC5A1, SLC6A3, SLC6A4, UGCG, YARS1

Column: 42003_2024_6801_MOESM4_ESM.xlsx-Fig_6-Unnamed_54
Genes (24): AKT1, AURKA, AURKB, AVPR1A, BCL2, BIRC2, CACNA1C, CACNA1H, CCR3, CFD, F10, GHSR, MMP8, MMP9, OPRK1, PDE11A, PDE5A, PDE8B, PIK3CD, SLC6A3, SLC6A4, TACR3, TNK2, VHL

Column: 42003_2024_6801_MOESM4_ESM.xlsx-Fig_6-Unnamed_55
Genes (25): ADORA1, ADORA2A, ADORA2B, ALOX5AP, BIRC2, CFD, ERBB4, JAK2, JAK3, MAP3K12, MKNK1, MKNK2, MLX, MST1R, PDE10A, PDE8B, PIK3CA, PIK3CD, PIM3, PRKDC, RET, SCN1A, SCN5A, SLC6A3, TYRO3

Column: 42003_2024_6801_MOESM4_ESM.xlsx-Fig_6-Unnamed_56
Genes (24): ADRA1B, BACE2, BDKRB1, BIRC2, CCR3, CTSE, GHSR, GNRHR, HSP90AB1, HTR7, IGF1R, KCNH2, KDR, MC4R, NPY1R, PDE8B, PIK3CD, PRKDC, SLC47A1, SLC47A2, SLC6A3, SLC6A4, SYK, TBXAS1
